Source: Rummagene, which extracts columns of genes from supplementary tables. Genes are given as human symbols even where the study used another organism, and not in the table's order.

Genes (85): ADA2 AJM1 AKR1C1 ALX1 ANKRD17 ANKRD49 ATXN1 BACE1 BPIFB2 C19orf44 CARD16 CASTOR1 CCDC80 CD14 CD200 CEPT1 CMTR2 CRYAB CRYL1 EEIG1 ELL ETHE1 FAM167B FBXO34 FBXO46 FSTL1 G0S2 GAL3ST4 GDNF GMFG HLA-B HYCC1 IER5 IFI6 INPP4A IPO13 IRF9 ITGA10 KAZALD1 KICS2 KLF5 LIN7B LRCH3 LRRC1 LY6G5C MAEA MARCHF5 MORN1 MTMR9 MYO1E N4BP1 NFE2L1 NFKBIZ NKRF NOL3 PLEC PLEKHB1 PLEKHM3 PNMA1 PPP1R3B RAB11FIP2 RAB17 RAB29 RILP RNF208 ROPN1B SAMD10 SETDB1 SFXN3 SMARCD2 SOHLH1 TFDP2 TPST2 TRPM1 USO1 VAMP8 VGLL4 VPS9D1 VWA1 ZBTB20 ZG16B ZNF174 ZNF621 ZNF688 ZSCAN2
Column: mmc4.xlsx-Sheet1-Genes_upregulated_in_non-proliferating_cells
Caption: al., 2012 were all higher in the “Proliferating” group (Figures 2B and 2C and **Data S3**)  Data S3. The List of Genes Upregulated or Downregulated in Non-proliferating Group (>2 Fold with p-Value <0.01 for Upregulated Genes and <0.5 Fold with p-Value <0.01 for Downregulated Genes), Related to Figures 2 and 6

Genes (224): ABCB8 ABHD3 ANK2 ANLN ANP32E APOBEC3B ARHGAP11A ART3 ASF1B ASH2L ASPM ATAD5 AURKB BARD1 BIRC5 BLM BUB1 BUB1B BUB3 C12orf75 C16orf95 CCDC34 CCNB1 CCNB2 CDC20 CDC25C CDC45 CDCA2 CDCA3 CDCA5 CDCA8 CDK1 CDK16 CDKN3 CENPA CENPE CENPF CENPH CENPI CENPM CENPN CENPU CENPW CEP55 CHEK1 CHEK2 CIP2A CKAP2 CKAP2L CKAP5 CKB CKS1B CLSPN COMMD4 CPAP DDX20 DDX39A DDX54 DEPDC1 DEPDC1B DHFR DIAPH3 DLGAP5 DNAJC9 DSCC1 DTYMK DUT E2F1 E2F8 ECT2 EEF1AKMT1 EFCAB11 ELP3 EMC9 EMSY ERCC6L ESCO2 EXO1 FANCA FANCD2 FANCG FANCI FASTKD3 FBXO43 FEN1 FOXM1 GTSE1 H1-1 H4C3 HAUS8 HIRIP3 HJURP HMGB1 HMGB2 HMGB3 HMGN2 HMMR HSPA14 IFT46 ITGB3BP KHDRBS3 KIAA0586 KIF11 KIF14 KIF18A KIF20A KIF20B KIF22 KIF23 KIF2C KIF4A KIFC1 KNL1 KNTC1 LMNB1 MAD2L1 MASTL MCM10 MCM7 MELK MIS18BP1 MKI67 MND1 MNS1 MORC4 MPHOSPH9 MYBL2 MYH11 MZT1 NCAPG NCAPG2 NCAPH NCAPH2 NDC80 NEK2 NET1 NQO2 NRM NSF NUDT15 NUF2 NUP107 NUP85 NUSAP1 OIP5 ORC6 PAF1 PARPBP PBK PCLAF PCNA PEX3 PHF19 PIMREG PLK1 PLK4 POC1A POLD1 PRC1 PRIM1 PRR11 PSMC3IP PTTG1 PXMP2 PYCR1 RACGAP1 RAD21 RAD51 RAD51AP1 RANBP1 RFC2 RFC4 RHNO1 RNASEH2A RNF26 RPA3 RRM1 RRM2 RTKN2 SANBR SFI1 SGO1 SGO2 SHCBP1 SKA1 SKA3 SMC2 SMC4 SNX8 SPAG5 SPC24 SPC25 STIL TACC3 TBC1D31 TDP1 TEDC1 THOP1 TIMELESS TK1 TMEM106C TMEM158 TMPO TMSB15A TOP2A TPX2 TRIP13 TROAP TSFM TTI1 TTK TUBA1B TUBG1 TYMS UBE2C UBE2O UBE2T UBXN2A VPS4A VRK1 ZDHHC12 ZNF695 ZWILCH ZWINT
Column: mmc4.xlsx-Sheet1-Genes_downregulated_in_non-proliferating_cells

Paper: PMC7479628
